Paper: PMC6432917
Source: Rummagene, which extracts columns of genes from supplementary tables. Genes are given as human symbols even where the study used another organism, and not in the table's order.

Column: v1.xml-Table_2-Gene_symbola
Genes (80): DNAJB1, KEAP1, NCOR2, HSP90AB1, GNAS, RECQL4, PTEN, BRD4, CCND3, FIP1L1, RNF213, KDR, PTCH1, EXT1, RSPO2, PAX7, KAT6A, EIF3E, CDKN2A, TP53, NRG1, HOOK3, KIT, PCM1, PTPN11, TFEB, FOXO3, PRKACA, JUN, CALR, LMNA, KCNJ5, MYC, BRAF, WRN, ERG, MDM2, KMT2C, DNM2, SS18L1, SALL4, TOP1, STK11, FAT1, PTPRT, MTOR, MLF1, NSD3, CBFA2T3, P2RY8, SND1, RUNX1, AKT1, U2AF1, CCDC6, PDGFRA, PLCG1, SRC, CDK6, ATP2B3, ZFHX3, TSC2, MLLT3, FGFR1, TNFRSF14, MED12, RB1, SDC4, NFATC2, NF1, ELL, PIM1, DNMT3A, ELK4, NOTCH2, SLC45A3, EZH2, TERT, ASPSCR1, NFIB
